Source: Rummagene, which extracts columns of genes from supplementary tables. Genes are given as human symbols even where the study used another organism, and not in the table's order.

Genes (12): MMP9, COL3A1, ABI3BP, FBN1, MGP, LTBP1, ADAMTSL2, GAPDH, FBLN5, UNC5B, ITGB3, ITGA9
Column: 10456_2026_10098_MOESM7_ESM.pdf-0-Primer

Paper: PMC13672585
